Paper: PMC8545398
Source: Rummagene, which extracts columns of genes from supplementary tables. Genes are given as human symbols even where the study used another organism, and not in the table's order.

Column: elife-65996-fig3-data2.xlsx-PRPF8-Figure_3_Source_data_2_Adipose_tissue-specific_network_of_the_functional_interactions_of_PRPF8_according_to_HumanBase_tool_database
Caption: including ADIPOQ, CAV1, and CD36, among the Top10 genes showing functional interactions with PRPF8 (**Figure 3—source data 2**)  Adipose tissue-specific network of the functional interactions of PRPF8, SF3B1, and SFPQ according to HumanBase tool database, and binding sites of SFPQ according to SpliceAid-F
Genes (50): ADIPOQ, AGR2, ALG5, APOO, ARF4, C20orf144, CAV1, CD36, CD44, CGRRF1, COPS7A, COX5A, CRTAP, DIPK1A, DNER, EFTUD2, EMP1, EPB41L4A, FAM185A, FAM47A, FGD4, GNG10, HSP90AA1, IFITM2, IL6, INSIG1, KRR1, MACROH2A1, MYO1E, NFE2L3, NUDC, PCGF3, PDHA1, PMAIP1, PNO1, PRDX2, PRDX4, PRPF4, PTGES3, RASGRP4, RCN1, RND3, SERINC2, SLC35F1, SOD2, SRRM1, TES, TMEM61, UBE2S, ZDHHC16

Column: elife-65996-fig3-data2.xlsx-SF3B1-Figure_3_Source_data_2_Adipose_tissue-specific_network_of_the_functional_interactions_of_SF3B1_according_to_HumanBase_tool_database
Genes (50): ADAM10, ATG12, BAZ1B, BCL2L11, BIRC3, CAP1, CAV1, CD36, CD58, CLIC1, COX7A1, DSCC1, DUSP5, EHD1, EIF4B, EMP1, ETV5, FAM114A1, FDPS, FERMT2, GSK3B, HK2, ID2, IER3, IL6, IMP4, KLF2, LGALS3BP, LRRFIP1, LSS, MALL, MED13L, NF1, NFE2L3, PALLD, PCMT1, PLOD2, PMAIP1, PTBP1, PTPN12, SMARCA5, SNRPD3, SP3, SRSF3, SUPT16H, TENT2, TNFRSF12A, TSPAN12, WASHC4, YWHAZ

Column: elife-65996-fig3-data2.xlsx-SFPQ-Figure_3_Source_data_2_Adipose_tissue-specific_network_of_the_functional_interactions_of_SFPQ_according_to_HumanBase_tool_database
Genes (49): ABCC4, CAP1, CAV1, CD36, CEBPG, CENPM, CLTA, CPD, DUSP3, HDAC1, HMGB3, HNRNPA2B1, HNRNPU, HSPA8, JPT1, KIF2A, KMT5B, MARK3, MRPL15, MXRA7, NAMPT, NAP1L1, NASP, NBN, NR4A2, NREP, OGT, PGK1, POLR2H, PROSER1, PTBP1, SAC3D1, SNRPA, SOX4, SP3, SPRY1, SRRT, SRSF2, SRSF6, SUGP2, TBC1D4, TPI1, TPM1, TPM2, TRMT10C, XPO1, ZMYM2, ZNF331, ZPR1

Column: elife-65996-fig3-data2.xlsx-SFPQ-binding_sites-Unnamed_2
Genes (5): FOS, PTGS2, PTPRC, SMN1, SMN2
